Paper: PMC2700092
Gene lists read by software from the paper's tables and supplementary files (Rummagene). Names were converted to human gene symbols, whatever the organism studied; row order is not kept.

Column: 1471-2350-10-49.nxml--Gene
Caption: blinded to subject's case or control status. Case and control infants were genotyped for **1**  Fourteen folate-related genes and 118 SNPsBHMTBHMT2CBSDHFRFOLR1FOLR2MTHFD1MTHFD2MTHFRMTRMTRRNOS3RFC1TYMS
Genes (14): MTHFD2, TYMS, RFC1, BHMT, MTHFD1, BHMT2, CBS, FOLR2, FOLR1, MTR, MTHFR, MTRR, DHFR, NOS3
